Paper: PMC6302245
Source: Rummagene, which extracts columns of genes from supplementary tables. Genes are given as human symbols even where the study used another organism, and not in the table's order.

Column: mmc2.xlsx-gdsc_ccle_p0_3-GENE; mmc2.xlsx-gdsc_ccle_p0_7-GENE
Caption: overlap between sources for established oncogenes and tumor suppressor genes (Figures 2C and 2D, **Table S1**)  Table S1. Oncogene/Tumor Suppressor Gene Mutation Call Frequencies and Inter-source Overlaps, Related to Figure 2Oncogene and tumor suppressor gene mutation call frequencies and overlaps across data sources
Genes (38): FANCM, TSC1, FGFR2, ERBB2, MSH6, BRCA2, WRN, BRAF, CHEK2, PTCH1, SMARCA4, TSC2, FGFR1, MTOR, NF2, SMO, MET, TP53, EGFR, MSH2, KRAS, GNAQ, PTEN, ATM, PMS2, AKT1, NRAS, KIT, PIK3CA, APC, RB1, NF1, VHL, FGFR3, MLH1, DDR2, BRCA1, IDH1

Column: mmc2.xlsx-nci60_ccle_p0_3-GENE; mmc2.xlsx-nci60_ccle_p0_7-GENE; mmc2.xlsx-nci60_gdsc_p0_3-GENE; mmc2.xlsx-nci60_gdsc_p0_7-GENE
Genes (36): VHL, APC, NF2, ATM, FGFR1, FANCM, RB1, MLH1, MSH6, NRAS, KIT, BRCA1, TSC2, SMARCA4, FGFR2, GNAQ, BRAF, PIK3CA, SMO, PTEN, FGFR3, MSH2, TP53, BRCA2, NF1, MET, EGFR, ERBB2, WRN, IDH1, DDR2, PTCH1, TSC1, CHEK2, KRAS, MTOR

Column: mmc5.xlsx-MAIN-GENE
Caption: illustrates the same CDKN2A regulatory relationships in a larger cell line collection (Figures 4D–4F). **Table S4**  Table S4. Co-occurrence of Gene Promoter Methylation and DNA Copy Loss, Related to Figure 4Co-occurrence of gene promoter methylation and DNA copy loss
Genes (354): ENG, ECHDC2, ARIH2, GALE, TDRD1, ZNHIT1, HCLS1, ATAD1, MGST1, TMEM101, BTBD6, PRSS8, INTS10, MKRN3, COX7A1, SLC16A1, KRTCAP2, PSMF1, TES, GDI2, SNX7, GPX2, LAPTM5, UCHL1, FAT1, KCTD14, TCIRG1, SNW1, TMBIM1, IFITM3, CRKL, SEPTIN10, STAU1, PUM3, S100A4, ZSCAN18, PRAME, CSDE1, CUL5, PLAA, S100A2, PARP6, ECHDC3, SPINT2, GPALPP1, LTO1, TXNL1, NAPRT, EPS8L3, DUSP23, NUPR1, GSTP1, CRY1, RHOH, TOPORS, PTK2, INPP5D, ARHGAP4, MLF1, C1orf162, CD52, TACSTD2, S100A11, HSPA1A, RHOD, ZW10, HLTF, ME3, CST3, TIPE2, NSMCE2, PSMD5, PSMD6, ZNF773, TBP, LPAR6, UGGT2, S100P, ALKBH3, NSD3, ZFP82, KLHDC9, PLEK, PLS3, ZNF256, ESD, LRRC47, KRTCAP3, HTATIP2, RTL6, CTSS, FOXG1, RAB4A, RAB32, LDHB, SPARC, CCDC8, SERPINB6, HCST, CSAG1, PSMD3, PSMB1, MIF, NR2F2, BRD10, TSPYL5, QNG1, ENOSF1, QRICH1, IL20RB, GALNT11, MED4, OPLAH, THAP10, GSDMD, PKP3, ARMC1, TM4SF1, PRDX2, PLEK2, HSD17B4, ARHGAP30, BRF2, C18orf21, LDOC1, ERRFI1, DNAJC15, LSM1, BCL9L, ZNF300, TMCO1, ZNF7, CAPN2, PPP4R3A, TUSC3, PAF1, S100A6, EID1, UBB, LGALS8, IFI27, ELF1, TMC8, APP, MAGEB2, GPX7, ZNF667, ESRP2, TNFRSF10A, IRS2, SERPINB1, CD79B, SCRN1, RHOC, ZNF513, ELF3, PDCD6, TMEM42, ARHGAP15, PSMD7, TSPO, VAMP5, CYFIP1, MED1, CYBA, DNAJA4, BST2, GPX1, ZNF502, CASP8, SFN, HYLS1, DDX43, SNAP29, TBC1D12, SERPINB5, FADD, LGALS3BP, PPIE, ZNF24, ECHDC1, GPR87, PARVA, CNKSR1, S100A16, CEP15, SYNJ2BP, LAPTM4B, GOLPH3, FUCA2, KRT8, USP14, NETO2, NCKAP1, B3GALNT1, TFCP2, XPO7, PTPRC, CBS, ARHGEF10, TOX4, UBE4A, SLC43A3, KDM2A, S100A13, CUL4A, GRB7, RTL8A, RAB25, TRIM38, HDGFL3, DDX1, RTL8C, SMAD4, SERP2, CBR1, EVI2A, MKKS, TNNC1, TRIT1, PLPBP, TJP1, TMEM216, ASH2L, STAT6, OCIAD2, MLANA, RPL39L, ZNF22, ANGPTL2, COX16, NME3, TMEM11, KRT19, RTKN, CARD8, TUSC1, HGD, LYPLAL1, GRHL2, GMFG, BOLA1, ZNF655, MYEOV, IL20RA, MLH1, ME1, FCER1G, KRT7, GYPC, LCN2, ZDHHC4, KLHL9, C19orf33, CTBP2, SLC17A9, ITPRIPL2, SLC16A4, GNAI3, NSFL1C, LACTB2, TDRD12, TNS4, VRK2, ZNF302, VPS72, HSBP1L1, STARD3, IVD, RNF139, PTPRCAP, MMP14, NUDT19, GOLGA7, DDHD2, GSTT1, PLBD1, ELOVL5, CLIP3, CTSZ, DDR1, TSPAN4, CT83, PHF11, NSUN5, PAX8, S1PR4, LPIN3, ZNF140, FNTA, ARHGDIB, CAPZA2, PGAP3, SRGN, ELP3, MYCN, CUL2, LTBR, DAPP1, UBE2J2, SNX19, CDKN2A, CNN3, STAT5A, NEK9, ELMO3, SELENBP1, MTAP, EVI2B, KCTD3, DTD1, CNOT7, ERBB2, S100A14, LGALS1, CPNE8, MRPL9, RNF130, IER3IP1, ZNF549, SACK1H, FAM50B, ANKRD40, HSD17B8, CLDN7, IFFO1, RBM23, PYCARD, LGALS4, FZD6, RAB34, IL18, PPFIA1, RNF135, SPART, FERMT3, ZNF559, CWC15, THUMPD3, NMRAL1, CLDN4, PTGFRN, REC8, POLR2J, VDAC3, AGR2, SHISA4, PUF60, DEMA1, TYW2, IAH1, MRPS21, LXN, CDC37L1
